Paper: PMC10244388
Gene lists read by software from the paper's tables and supplementary files (Rummagene). Names were converted to human gene symbols, whatever the organism studied; row order is not kept.

Column: 41598_2023_36110_MOESM1_ESM.docx-2-Protein_Identification_Gene_Name
Caption: significance in human breast cancer. These specific miRNAs were then cross-referenced with the feline miRNAome**2**  Supplementary Information
Genes (6): ITGA2 CPNE1 YWHAZ TPM4 ARHGDIA ITGA6
